Paper: PMC7106710
Gene lists read by software from the paper's tables and supplementary files (Rummagene). Names were converted to human gene symbols, whatever the organism studied; row order is not kept.

Column: 12987_2020_Article_186.nxml--Genes
Caption: (F. Hoffmann-La Roche, Ltd., Basel, Switzerland) and normalized to those of hypoxanthine guanine phosphoribosyltransferase **1**  RT-qPCR primer sequencesCDH5MDR1BCRPGLUT1OccludinZO-1LAT1HPRT1PECAM1vWFKDRTBXTOCT-4NANOG
Genes (9): ABCG2 CDH5 HPRT1 KDR NANOG PECAM1 POU5F1 SLC2A1 TBXT
